Gene lists read by software from the paper's tables and supplementary files (Rummagene). Names were converted to human gene symbols, whatever the organism studied; row order is not kept.

Genes (6): SP1, SP2, SP3, SP4, SP5, SP6
Column: FSN3-12-2772.nxml-TABLE_3-Groups; FSN3-12-2772.nxml-TABLE_5-Samples

Paper: PMC11016413
